Paper: PMC9626891
Gene lists read by software from the paper's tables and supplementary files (Rummagene). Names were converted to human gene symbols, whatever the organism studied; row order is not kept.

Column: main.nxml--Gene
Caption: cause of metastatic PC. The most deleterious germline and somatic mutations are summarized in **Table 2**  Pathogenic mutations identified in target genes for miR-153 using exome sequencingABI2ACTBAQRCOL4A1*COL4A3*COPS3CSTF1EIF3AEPRS*FOXO1*GSPT1GTPBP4HACL1*HIF1A*ITGA1ITGAVLONP2MCM4*NID2*ORC1PBRM1SMAD3YTHDC2
Genes (15): ABI2, ACTB, AQR, COPS3, CSTF1, EIF3A, GSPT1, GTPBP4, ITGA1, ITGAV, LONP2, ORC1, PBRM1, SMAD3, YTHDC2
